Paper: PMC11754107
Gene lists read by software from the paper's tables and supplementary files (Rummagene). Names were converted to human gene symbols, whatever the organism studied; row order is not kept.

Column: 41586_2024_8150_MOESM6_ESM.xlsx-b-Gene
Genes (11): ELF5, FABP1, FGF20, GNAI1, KRT23, NELL2, NRXN3, POMC, PROX1, TFF3, TRPS1

Column: 41586_2024_8150_MOESM7_ESM.xlsx-e-Gene; 41586_2024_8150_MOESM7_ESM.xlsx-f-Gene
Genes (9): CHGB, FABP1, GPC1, KRT20, KRT23, LGR5, NEUROD1, TFF3, TMEM132A

Column: 41586_2024_8150_MOESM8_ESM.xlsx-d-Gene
Genes (8): CHGB, ELF5, FGF20, KRT5, L1CAM, NEUROD1, POMC, TRPS1
